Paper: PMC9845121
Source: Rummagene, which extracts columns of genes from supplementary tables. Genes are given as human symbols even where the study used another organism, and not in the table's order.

Column: CTM2-13-e1181-s007.docx-3-Supplementary_Table_S4_Components_of_each_gene_set_in_our_study_2
Caption: to the study, and their records were de‐identified. Patient metadata are listed in Table **S1**  Supporting Information  Click here for additional data file
Genes (6): CXCR4, CD22, STAT5A, CD40, IFIT1, XBP1

Column: CTM2-13-e1181-s007.docx-3-Supplementary_Table_S4_Components_of_each_gene_set_in_our_study_3
Caption: to the study, and their records were de‐identified. Patient metadata are listed in Table **S1**  Supporting Information  Click here for additional data file
Genes (7): IFIT2, PRDM1, CD72, CD80, S1PR1, TRAF1, CFLAR

Column: CTM2-13-e1181-s007.docx-3-Supplementary_Table_S4_Components_of_each_gene_set_in_our_study_4
Caption: to the study, and their records were de‐identified. Patient metadata are listed in Table **S1**  Supporting Information  Click here for additional data file
Genes (7): FCGR2B, IFIT3, ICAM1, MZB1, TCL1A, CD86, ITGAL

Column: CTM2-13-e1181-s007.docx-3-Supplementary_Table_S4_Components_of_each_gene_set_in_our_study_6
Caption: to the study, and their records were de‐identified. Patient metadata are listed in Table **S1**  Supporting Information  Click here for additional data file
Genes (5): ZFP36L1, BCL2A1, CD70, EBI3, ISG15
